Paper: PMC10610195
Source: Rummagene, which extracts columns of genes from supplementary tables. Genes are given as human symbols even where the study used another organism, and not in the table's order.

Column: pharmaceuticals-16-01435.nxml--Driver_Gene
Caption: cancer hallmarks map that clearly illustrated the main cellular functions mediated by uPAR signaling (**Table 7**)  Associations of top 10 uPAR-related cancer driver genes to cancer hallmarksAKT1EGFRERBB3FGFR2HRASJAK1KRASMYCPIK3R1SMAD4
Genes (10): AKT1, EGFR, ERBB3, FGFR2, HRAS, JAK1, KRAS, MYC, PIK3R1, SMAD4
